Paper: PMC9968345 (part 2 of 3)
Source: Rummagene, which extracts columns of genes from supplementary tables. Genes are given as human symbols even where the study used another organism, and not in the table's order.

Column: 41467_2023_36790_MOESM3_ESM.xlsx-SupplementaryTable-S1-V69
Caption: cells, such as lymphocytes, macrophages, microglial cells, dendritic cells, neurons, and others (Supplementary Data **1)**  Supplementary Data 1
Genes (12): ARHGAP15, DIPK2B, PENK, C1S, HLA-DPA1, ARHGAP10, CXCL16, CELA1, IPCEF1, PLIN2, SLC12A3, CD86

Column: 41467_2023_36790_MOESM3_ESM.xlsx-SupplementaryTable-S1-V70
Caption: cells, such as lymphocytes, macrophages, microglial cells, dendritic cells, neurons, and others (Supplementary Data **1)**  Supplementary Data 1
Genes (11): MIOS, RARRES1, STAB1, RNASET2, CENPB, EGR3, NKG7, CD3G, APC2, ARHGAP11B, TRAT1

Column: 41467_2023_36790_MOESM3_ESM.xlsx-SupplementaryTable-S1-V71
Caption: cells, such as lymphocytes, macrophages, microglial cells, dendritic cells, neurons, and others (Supplementary Data **1)**  Supplementary Data 1
Genes (12): ARHGAP31, CHDH, CHRNA7, NCF4, LAT, FAM124B, ITGAM, COL8A2, SRPX, SAMSN1, CD74, UTP6

Column: 41467_2023_36790_MOESM3_ESM.xlsx-SupplementaryTable-S1-V72
Caption: cells, such as lymphocytes, macrophages, microglial cells, dendritic cells, neurons, and others (Supplementary Data **1)**  Supplementary Data 1
Genes (11): CHURC1-FNTB, THBD, ARHGEF10L, LPXN, CAPN3, SRGN, TCF21, GLIPR1, FXYD5, ARPC4, DNER

Column: 41467_2023_36790_MOESM3_ESM.xlsx-SupplementaryTable-S1-V73
Caption: cells, such as lymphocytes, macrophages, microglial cells, dendritic cells, neurons, and others (Supplementary Data **1)**  Supplementary Data 1
Genes (11): RNGTT, CD93, ITK, MECOM, ARHGEF37, CLDN14, LAPTM5, NPC2, LEPROTL1, MYO1F, SULT4A1

Column: 41467_2023_36790_MOESM3_ESM.xlsx-SupplementaryTable-S1-V74
Caption: cells, such as lymphocytes, macrophages, microglial cells, dendritic cells, neurons, and others (Supplementary Data **1)**  Supplementary Data 1
Genes (11): MKNK1, ARHGDIG, RB1, RHEX, CD163, ARL2, CLMN, PTPN6, ETS1, TXK, SELPLG

Column: 41467_2023_36790_MOESM3_ESM.xlsx-SupplementaryTable-S1-V75
Caption: cells, such as lymphocytes, macrophages, microglial cells, dendritic cells, neurons, and others (Supplementary Data **1)**  Supplementary Data 1
Genes (11): CSNK1G3, ELF1, RHBDF2, PILRA, ARL2BP, LEF1, CMTM5, SLCO1A2, SCN2A, HLA-DPB1, GREM1

Column: 41467_2023_36790_MOESM3_ESM.xlsx-SupplementaryTable-S1-V76
Caption: cells, such as lymphocytes, macrophages, microglial cells, dendritic cells, neurons, and others (Supplementary Data **1)**  Supplementary Data 1
Genes (10): SKAP1, CNTN2, OPRD1, RGS5, RAC2, LMOD1, APOC1, CD3D, GAL3ST4, PRDM2

Column: 41467_2023_36790_MOESM3_ESM.xlsx-SupplementaryTable-S1-V77
Caption: cells, such as lymphocytes, macrophages, microglial cells, dendritic cells, neurons, and others (Supplementary Data **1)**  Supplementary Data 1
Genes (11): HLA-DOA, ARSG, CRYAB, TLR2, PIK3IP1, CTSS, CD300A, EPAS1, SERPINA1, FCER1G, HECW1

Column: 41467_2023_36790_MOESM3_ESM.xlsx-SupplementaryTable-S1-V78
Caption: cells, such as lymphocytes, macrophages, microglial cells, dendritic cells, neurons, and others (Supplementary Data **1)**  Supplementary Data 1
Genes (11): HAVCR2, ARSJ, HRH3, IFI27, HLA-DQB2, IL33R, CCND3, ZEB2, IL2RB, CSRP1, HCK

Column: 41467_2023_36790_MOESM3_ESM.xlsx-SupplementaryTable-S1-V79
Caption: cells, such as lymphocytes, macrophages, microglial cells, dendritic cells, neurons, and others (Supplementary Data **1)**  Supplementary Data 1
Genes (11): ADCY7, BIN1, SLC18A3, APOE, FN1, C1QB, CD52, CTNNA3, ASAP3, CD69, LY9

Column: 41467_2023_36790_MOESM3_ESM.xlsx-SupplementaryTable-S1-V80
Caption: cells, such as lymphocytes, macrophages, microglial cells, dendritic cells, neurons, and others (Supplementary Data **1)**  Supplementary Data 1
Genes (11): CST3, PTGER4, NFKBIA, BHLHE41, TMEM204, CTSK, ZNF154, CD2, KCNJ8, TRIM67, ASB13

Column: 41467_2023_36790_MOESM3_ESM.xlsx-SupplementaryTable-S1-V81
Caption: cells, such as lymphocytes, macrophages, microglial cells, dendritic cells, neurons, and others (Supplementary Data **1)**  Supplementary Data 1
Genes (11): SRGN, KDR, CYP2J2, SELL, ASB18, SLC10A4, CDK13, TYROBP, AP1B1, HLA-DRB5, IFITM3

Column: 41467_2023_36790_MOESM3_ESM.xlsx-SupplementaryTable-S1-V82
Caption: cells, such as lymphocytes, macrophages, microglial cells, dendritic cells, neurons, and others (Supplementary Data **1)**  Supplementary Data 1
Genes (11): IGFBP4, MMP19, DSP, GPR22, FYB1, ASCL1, CD33, CD44, DACT3, CD4, CD247

Column: 41467_2023_36790_MOESM3_ESM.xlsx-SupplementaryTable-S1-V83
Caption: cells, such as lymphocytes, macrophages, microglial cells, dendritic cells, neurons, and others (Supplementary Data **1)**  Supplementary Data 1
Genes (11): NEFH, DAPK2, CTNNBL1, TRAF3IP3, CCR7, LAMC1, LYZ, ADAP2, STAG3, ASF1B, RASGRP3

Column: 41467_2023_36790_MOESM3_ESM.xlsx-SupplementaryTable-S1-V84
Caption: cells, such as lymphocytes, macrophages, microglial cells, dendritic cells, neurons, and others (Supplementary Data **1)**  Supplementary Data 1
Genes (11): ATP2B3, HLA-DQA1, MSN, ASPA, DBNDD2, TNFSF4, SFMBT2, HCST, PROCR, ITSN2, ACSL4

Column: 41467_2023_36790_MOESM3_ESM.xlsx-SupplementaryTable-S1-V85
Caption: cells, such as lymphocytes, macrophages, microglial cells, dendritic cells, neurons, and others (Supplementary Data **1)**  Supplementary Data 1
Genes (11): SLC45A3, CCR1, PABPC1, ASPDH, SH2D3C, LYN, DEFB128, ALOX5AP, CNR1, CD9, TLR7

Column: 41467_2023_36790_MOESM3_ESM.xlsx-SupplementaryTable-S1-V86
Caption: cells, such as lymphocytes, macrophages, microglial cells, dendritic cells, neurons, and others (Supplementary Data **1)**  Supplementary Data 1
Genes (11): MCAM, CD37, WNT16, EVL, PTGER2, CSF1R, GSTO1, SLC6A15, DIP2A, ASTN2, GADD45B

Column: 41467_2023_36790_MOESM3_ESM.xlsx-SupplementaryTable-S1-V87
Caption: cells, such as lymphocytes, macrophages, microglial cells, dendritic cells, neurons, and others (Supplementary Data **1)**  Supplementary Data 1
Genes (11): CHAT, ARHGAP18, GLUL, ATG4C, WASHC4, BTK, WWTR1, RAC2, SARAF, CAPZB, DNAJB2

Column: 41467_2023_36790_MOESM3_ESM.xlsx-SupplementaryTable-S1-V88
Caption: cells, such as lymphocytes, macrophages, microglial cells, dendritic cells, neurons, and others (Supplementary Data **1)**  Supplementary Data 1
Genes (11): GPX1, DOCK5, NT5C, GRIN1, RGS2, LDHB, ATP10B, LPCAT2, MFAP5, COL4A2, GBP2

Column: 41467_2023_36790_MOESM3_ESM.xlsx-SupplementaryTable-S1-V89
Caption: cells, such as lymphocytes, macrophages, microglial cells, dendritic cells, neurons, and others (Supplementary Data **1)**  Supplementary Data 1
Genes (11): TCF3, TLR4, ATP4A, VAV1, HEG1, RGS1, DPY19L1, ATP6V1F, MXRA5, RPL13A, KCNIP4

Column: 41467_2023_36790_MOESM3_ESM.xlsx-SupplementaryTable-S1-V90
Caption: cells, such as lymphocytes, macrophages, microglial cells, dendritic cells, neurons, and others (Supplementary Data **1)**  Supplementary Data 1
Genes (11): CAPG, CLEC2B, CNTN5, NOSTRIN, ISLR, SORL1, EFHD1, GRN, ATP6V0A4, NOSIP, CR2

Column: 41467_2023_36790_MOESM3_ESM.xlsx-SupplementaryTable-S1-V91
Caption: cells, such as lymphocytes, macrophages, microglial cells, dendritic cells, neurons, and others (Supplementary Data **1)**  Supplementary Data 1
Genes (10): HEXB, MPEG1, EFNB3, ARHGAP28, CD1C, TNFAIP3, GIMAP6, ARHGDIB, P2RY14, ATP7B

Column: 41467_2023_36790_MOESM3_ESM.xlsx-SupplementaryTable-S1-V92
Caption: cells, such as lymphocytes, macrophages, microglial cells, dendritic cells, neurons, and others (Supplementary Data **1)**  Supplementary Data 1
Genes (11): ELOVL1, CD83, GIMAP7, NFKBIA, JUNB, ZFPM2, MAP6, ATP8B1, CD38, NCF2, IGSF6

Column: 41467_2023_36790_MOESM3_ESM.xlsx-SupplementaryTable-S1-V93
Caption: cells, such as lymphocytes, macrophages, microglial cells, dendritic cells, neurons, and others (Supplementary Data **1)**  Supplementary Data 1
Genes (10): TLR7, NINJ1, FSTL5, ACSL1, CD27, OCIAD2, EML2, ATRN, TMEM88, S100A9

Column: 41467_2023_36790_MOESM3_ESM.xlsx-SupplementaryTable-S1-V94
Caption: cells, such as lymphocytes, macrophages, microglial cells, dendritic cells, neurons, and others (Supplementary Data **1)**  Supplementary Data 1
Genes (11): IFI30, EEF1D, GLUL, HLA-DRA, ENG, CSTA, CHRNA3, ENDOD1, ADAM12, CD37, B3GALT5

Column: 41467_2023_36790_MOESM3_ESM.xlsx-SupplementaryTable-S1-V95
Caption: cells, such as lymphocytes, macrophages, microglial cells, dendritic cells, neurons, and others (Supplementary Data **1)**  Supplementary Data 1
Genes (11): RGCC, EMP3, S100A6, ENOPH1, B3GAT2, NOP10, CD74, OLFML2B, MFSD1, ARHGAP4, FAM163A

Column: 41467_2023_36790_MOESM3_ESM.xlsx-SupplementaryTable-S1-V96
Caption: cells, such as lymphocytes, macrophages, microglial cells, dendritic cells, neurons, and others (Supplementary Data **1)**  Supplementary Data 1
Genes (11): RASSF2, CAVIN2, BCL2A1, GPR183, B3GNT6, TMEM123, HLA-DPA1, PCBP3, FA2H, FOSB, ENPP2

Column: 41467_2023_36790_MOESM3_ESM.xlsx-SupplementaryTable-S1-V97
Caption: cells, such as lymphocytes, macrophages, microglial cells, dendritic cells, neurons, and others (Supplementary Data **1)**  Supplementary Data 1
Genes (11): IFITM2, CRIP1, FCER1G, FAAH, DUSP6, ATCAY, TPP1, CILP, HLA-DRB1, SOD2, B3GNT7

Column: 41467_2023_36790_MOESM3_ESM.xlsx-SupplementaryTable-S1-V98
Caption: cells, such as lymphocytes, macrophages, microglial cells, dendritic cells, neurons, and others (Supplementary Data **1)**  Supplementary Data 1
Genes (9): AIF1, BACE1, ZFP36L2, FAH, CTSS, THSD1, SIGLEC1, RHOG, PTPRCAP

Column: 41467_2023_36790_MOESM3_ESM.xlsx-SupplementaryTable-S1-V99
Caption: cells, such as lymphocytes, macrophages, microglial cells, dendritic cells, neurons, and others (Supplementary Data **1)**  Supplementary Data 1
Genes (10): SPON2, BCAR1, ARRB2, TCIM, FAM131B, PLAC8, SLCO2B1, CLEC4A, CAVIN2, SEZ6L

Column: 41467_2023_36790_MOESM3_ESM.xlsx-SupplementaryTable-S1-V100
Caption: cells, such as lymphocytes, macrophages, microglial cells, dendritic cells, neurons, and others (Supplementary Data **1)**  Supplementary Data 1
Genes (10): NPTXR, FN1, PLXNC1, TAGAP, ARHGAP15, GZMB, FAM177A1, ABCB1, BCAT1, HLA-DMA

Column: 41467_2023_36790_MOESM3_ESM.xlsx-SupplementaryTable-S1-V101
Caption: cells, such as lymphocytes, macrophages, microglial cells, dendritic cells, neurons, and others (Supplementary Data **1)**  Supplementary Data 1
Genes (10): ADAMTS5, LTB, C3AR1, BCL7A, GGT5, PVRIG, LIF, MGST3, FAM178B, KCNQ3

Column: 41467_2023_36790_MOESM3_ESM.xlsx-SupplementaryTable-S1-V102
Caption: cells, such as lymphocytes, macrophages, microglial cells, dendritic cells, neurons, and others (Supplementary Data **1)**  Supplementary Data 1
Genes (10): GPR65, HCLS1, HLA-DMB, S100A8, TLCD3A, SOX7, BEAN1, SAMSN1, GPNMB, OLFM3

Column: 41467_2023_36790_MOESM3_ESM.xlsx-SupplementaryTable-S1-V103
Caption: cells, such as lymphocytes, macrophages, microglial cells, dendritic cells, neurons, and others (Supplementary Data **1)**  Supplementary Data 1
Genes (10): CH25H, HLA-DQB1, MRC1, CD84, CNGB1, NOS3, SACK1D, UCP2, CASP1, BFSP2

Column: 41467_2023_36790_MOESM3_ESM.xlsx-SupplementaryTable-S1-V104
Caption: cells, such as lymphocytes, macrophages, microglial cells, dendritic cells, neurons, and others (Supplementary Data **1)**  Supplementary Data 1
Genes (10): BIRC3, FBXO36, HAPLN3, BACE2, OLR1, COL14A1, CELF5, BGLAP, LAIR1, BCL2A1

Column: 41467_2023_36790_MOESM3_ESM.xlsx-SupplementaryTable-S1-V105
Caption: cells, such as lymphocytes, macrophages, microglial cells, dendritic cells, neurons, and others (Supplementary Data **1)**  Supplementary Data 1
Genes (10): EMCN, CYYR1, CNRIP1, ISG20, BIRC5, RETN, HLA-E, RGS1, FCHO1, HCN1

Column: 41467_2023_36790_MOESM3_ESM.xlsx-SupplementaryTable-S1-V106
Caption: cells, such as lymphocytes, macrophages, microglial cells, dendritic cells, neurons, and others (Supplementary Data **1)**  Supplementary Data 1
Genes (8): BMP4, CTSD, FDPS, PTGS1, RGS4, CYB561A3, PRND, KLRB1

Column: 41467_2023_36790_MOESM3_ESM.xlsx-SupplementaryTable-S1-V107
Caption: cells, such as lymphocytes, macrophages, microglial cells, dendritic cells, neurons, and others (Supplementary Data **1)**  Supplementary Data 1
Genes (8): DLL4, CTSC, FCRL1, PCDH12, FEZ1, EVI2B, GNLY, BMP7

Column: 41467_2023_36790_MOESM3_ESM.xlsx-SupplementaryTable-S1-V108
Caption: cells, such as lymphocytes, macrophages, microglial cells, dendritic cells, neurons, and others (Supplementary Data **1)**  Supplementary Data 1
Genes (9): PLEK, SOX17, BPGM, CRYBB1, RAB27A, HNMT, SMIM14, RARRES2, FGF22

Column: 41467_2023_36790_MOESM3_ESM.xlsx-SupplementaryTable-S1-V109
Caption: cells, such as lymphocytes, macrophages, microglial cells, dendritic cells, neurons, and others (Supplementary Data **1)**  Supplementary Data 1
Genes (9): FCGR1A, IL18RAP, CLEC3B, SNX5, HLA-DQA2, CD248, BRCA1, PARVG, FKBP1A

Column: 41467_2023_36790_MOESM3_ESM.xlsx-SupplementaryTable-S1-V110
Caption: cells, such as lymphocytes, macrophages, microglial cells, dendritic cells, neurons, and others (Supplementary Data **1)**  Supplementary Data 1
Genes (8): NFKBIZ, TPST2, BUB1B, FKBP1C, PDGFRB, SIRPA, NCF4, P2RX5

Column: 41467_2023_36790_MOESM3_ESM.xlsx-SupplementaryTable-S1-V111
Caption: cells, such as lymphocytes, macrophages, microglial cells, dendritic cells, neurons, and others (Supplementary Data **1)**  Supplementary Data 1
Genes (9): EMP3, PDLIM1, ACY3, C1QA, POPDC1, ACE, GRAP2, ANXA5, FN3K

Column: 41467_2023_36790_MOESM3_ESM.xlsx-SupplementaryTable-S1-V112
Caption: cells, such as lymphocytes, macrophages, microglial cells, dendritic cells, neurons, and others (Supplementary Data **1)**  Supplementary Data 1
Genes (8): C10orf90, MLPH, FNBP1, BTNL9, COL5A3, GMIP, SCARB2, RNASE6

Column: 41467_2023_36790_MOESM3_ESM.xlsx-SupplementaryTable-S1-V113
Caption: cells, such as lymphocytes, macrophages, microglial cells, dendritic cells, neurons, and others (Supplementary Data **1)**  Supplementary Data 1
Genes (9): SLC7A7, IGF1, CASP1, EBF1, CFAP68, FNTB, LCK, IER2, ESM1

Column: 41467_2023_36790_MOESM3_ESM.xlsx-SupplementaryTable-S1-V114
Caption: cells, such as lymphocytes, macrophages, microglial cells, dendritic cells, neurons, and others (Supplementary Data **1)**  Supplementary Data 1
Genes (9): SP140, IL32, FRMD8, ADRB2, TLR7, IKZF3, ARMH4, NRP2, CCDC88A

Column: 41467_2023_36790_MOESM3_ESM.xlsx-SupplementaryTable-S1-V115
Caption: cells, such as lymphocytes, macrophages, microglial cells, dendritic cells, neurons, and others (Supplementary Data **1)**  Supplementary Data 1
Genes (9): GALNT6, STAB2, SAMSN1, TFEC, TEDC1, MBOAT7, PTPRCAP, POU2AF1, SLC15A3

Column: 41467_2023_36790_MOESM3_ESM.xlsx-SupplementaryTable-S1-V116
Caption: cells, such as lymphocytes, macrophages, microglial cells, dendritic cells, neurons, and others (Supplementary Data **1)**  Supplementary Data 1
Genes (9): DNAJB1, GLB1, HMOX1, GAMT, MZB1, APLN, LGALS9, HROB, TNN

Column: 41467_2023_36790_MOESM3_ESM.xlsx-SupplementaryTable-S1-V117
Caption: cells, such as lymphocytes, macrophages, microglial cells, dendritic cells, neurons, and others (Supplementary Data **1)**  Supplementary Data 1
Genes (9): ATP8B4, C17orf58, HERPUD1, CCDC69, EGR3, GGCT, MADCAM1, SDCBP, CD86

Column: 41467_2023_36790_MOESM3_ESM.xlsx-SupplementaryTable-S1-V118
Caption: cells, such as lymphocytes, macrophages, microglial cells, dendritic cells, neurons, and others (Supplementary Data **1)**  Supplementary Data 1
Genes (8): ZNF423, SLC31A1, PDK4, CREM, BACH2, C1GALT1, SAMHD1, CA4

Column: 41467_2023_36790_MOESM3_ESM.xlsx-SupplementaryTable-S1-V119
Caption: cells, such as lymphocytes, macrophages, microglial cells, dendritic cells, neurons, and others (Supplementary Data **1)**  Supplementary Data 1
Genes (9): RALGPS2, TAP1, LAT2, CALB2, FIRRM, GNA12, RAMP3, ATP6V1H, FRZB

Column: 41467_2023_36790_MOESM3_ESM.xlsx-SupplementaryTable-S1-V120
Caption: cells, such as lymphocytes, macrophages, microglial cells, dendritic cells, neurons, and others (Supplementary Data **1)**  Supplementary Data 1
Genes (9): TSPYL2, C1orf116, GBP1, VAV1, SERPING1, SEMA6B, GNAI1, HLA-DRB5, TGFBI

Column: 41467_2023_36790_MOESM3_ESM.xlsx-SupplementaryTable-S1-V121
Caption: cells, such as lymphocytes, macrophages, microglial cells, dendritic cells, neurons, and others (Supplementary Data **1)**  Supplementary Data 1
Genes (9): C1orf21, ATP8B4, ENPEP, GNG13, CTSS, TENT5A, LAPTM5, HSPG2, CPVL

Column: 41467_2023_36790_MOESM3_ESM.xlsx-SupplementaryTable-S1-V122
Caption: cells, such as lymphocytes, macrophages, microglial cells, dendritic cells, neurons, and others (Supplementary Data **1)**  Supplementary Data 1
Genes (9): GNG8, ALCAM, C1QL1, GZMH, CD320, SLC7A7, CSF2RB, ITM2C, CD14

Column: 41467_2023_36790_MOESM3_ESM.xlsx-SupplementaryTable-S1-V123
Caption: cells, such as lymphocytes, macrophages, microglial cells, dendritic cells, neurons, and others (Supplementary Data **1)**  Supplementary Data 1
Genes (9): CXCR4, ADAM8, YWHAH, C1QL2, BCL6B, GPD1, CPVL, DIO2, STX3

Column: 41467_2023_36790_MOESM3_ESM.xlsx-SupplementaryTable-S1-V124
Caption: cells, such as lymphocytes, macrophages, microglial cells, dendritic cells, neurons, and others (Supplementary Data **1)**  Supplementary Data 1
Genes (9): HEXA, GPR37, C1QL3, FPR1, GLRX, TFPI, FCRL5, B3GNT5, HSPH1

Column: 41467_2023_36790_MOESM3_ESM.xlsx-SupplementaryTable-S1-V125
Caption: cells, such as lymphocytes, macrophages, microglial cells, dendritic cells, neurons, and others (Supplementary Data **1)**  Supplementary Data 1
Genes (8): XBP1, PRDX3, GPR62, C1QTNF2, IL18R1, IL17RA, ABCA4, PRF1

Column: 41467_2023_36790_MOESM3_ESM.xlsx-SupplementaryTable-S1-V126
Caption: cells, such as lymphocytes, macrophages, microglial cells, dendritic cells, neurons, and others (Supplementary Data **1)**  Supplementary Data 1
Genes (8): SLAMF7, GPRC5B, ORMDL2, CGNL1, DNAAF9, HDC, DOCK4, CD69

Column: 41467_2023_36790_MOESM3_ESM.xlsx-SupplementaryTable-S1-V127
Caption: cells, such as lymphocytes, macrophages, microglial cells, dendritic cells, neurons, and others (Supplementary Data **1)**  Supplementary Data 1
Genes (7): NTS, HLA-DQA2, GNB4, C2orf69, NME8, GRB14, HLA-B

Column: 41467_2023_36790_MOESM3_ESM.xlsx-SupplementaryTable-S1-V128
Caption: cells, such as lymphocytes, macrophages, microglial cells, dendritic cells, neurons, and others (Supplementary Data **1)**  Supplementary Data 1
Genes (8): AOAH, RCSD1, GRHPR, PDE2A, USHBP1, SPG21, HLA-DMA, AKAP19

Column: 41467_2023_36790_MOESM3_ESM.xlsx-SupplementaryTable-S1-V129
Caption: cells, such as lymphocytes, macrophages, microglial cells, dendritic cells, neurons, and others (Supplementary Data **1)**  Supplementary Data 1
Genes (8): DOCK2, PLEKHB2, GSN, TCF15, AFF3, RSAD2, C9orf50, CD74

Column: 41467_2023_36790_MOESM3_ESM.xlsx-SupplementaryTable-S1-V130
Caption: cells, such as lymphocytes, macrophages, microglial cells, dendritic cells, neurons, and others (Supplementary Data **1)**  Supplementary Data 1
Genes (8): CA14, TMEM243, P2RX4, CTSB, ITIH5, KLRK1, GSS, CALCRL

Column: 41467_2023_36790_MOESM3_ESM.xlsx-SupplementaryTable-S1-V131
Caption: cells, such as lymphocytes, macrophages, microglial cells, dendritic cells, neurons, and others (Supplementary Data **1)**  Supplementary Data 1
Genes (8): CA2, CCM2L, VSIG4, TGOLN2, BTK, FASLG, PTPRE, GSTO2

Column: 41467_2023_36790_MOESM3_ESM.xlsx-SupplementaryTable-S1-V132
Caption: cells, such as lymphocytes, macrophages, microglial cells, dendritic cells, neurons, and others (Supplementary Data **1)**  Supplementary Data 1
Genes (8): LIMD2, KLHL4, MMP3, CACNA1D, RAC1, LILRB4, HLA-DRA, GSTP1

Column: 41467_2023_36790_MOESM3_ESM.xlsx-SupplementaryTable-S1-V133
Caption: cells, such as lymphocytes, macrophages, microglial cells, dendritic cells, neurons, and others (Supplementary Data **1)**  Supplementary Data 1
Genes (8): VNN2, LDB2, RB1, H2AJ, CACNA2D4, NOX4, ATOX1, LY96

Column: 41467_2023_36790_MOESM3_ESM.xlsx-SupplementaryTable-S1-V134
Caption: cells, such as lymphocytes, macrophages, microglial cells, dendritic cells, neurons, and others (Supplementary Data **1)**  Supplementary Data 1
Genes (8): ATP6V1E1, WNT2, SERPINF1, TCIRG1, HAPLN2, VPREB1, CACNB4, ANO2

Column: 41467_2023_36790_MOESM3_ESM.xlsx-SupplementaryTable-S1-V135
Caption: cells, such as lymphocytes, macrophages, microglial cells, dendritic cells, neurons, and others (Supplementary Data **1)**  Supplementary Data 1
Genes (8): CACNG4, LRRC32, HCN2, ALOX5AP, CH25H, BLNK, RABGAP1L, SHANK3

Column: 41467_2023_36790_MOESM3_ESM.xlsx-SupplementaryTable-S1-V136
Caption: cells, such as lymphocytes, macrophages, microglial cells, dendritic cells, neurons, and others (Supplementary Data **1)**  Supplementary Data 1
Genes (8): CADM2, CSTA, CXCL9, MNDA, TNFRSF13C, HHATL, FCGRT, NOVA2

Column: 41467_2023_36790_MOESM3_ESM.xlsx-SupplementaryTable-S1-V137
Caption: cells, such as lymphocytes, macrophages, microglial cells, dendritic cells, neurons, and others (Supplementary Data **1)**  Supplementary Data 1
Genes (8): CADM4, RHOJ, TENM4, RPS11, H1-4, APOC1, ZAP70, HLA-DMA

Column: 41467_2023_36790_MOESM3_ESM.xlsx-SupplementaryTable-S1-V138
Caption: cells, such as lymphocytes, macrophages, microglial cells, dendritic cells, neurons, and others (Supplementary Data **1)**  Supplementary Data 1
Genes (7): DHRS9, MEF2C, CALCRL, SNX2, SHE, FBLN2, HLA-F
